Paper: PMC7426253
Gene lists read by software from the paper's tables and supplementary files (Rummagene). Names were converted to human gene symbols, whatever the organism studied; row order is not kept.

Column: v1.xml-Table_2-Primers_for_RT-PCR
Genes (5): DLX5 GAD2 MAP2 SLC32A1 SOX6
